Paper: PMC12424039
Gene lists read by software from the paper's tables and supplementary files (Rummagene). Names were converted to human gene symbols, whatever the organism studied; row order is not kept.

Column: EC-25-0229.nxml-Table_5-Gene; EC-25-0229.nxml-Table_6-Mutated_gene
Genes (12): COL2A1, COMP, CREBBP, DVL1, GH1, GHRHR, GNAS, IGF1R, LHX3, NPR2, PROKR2, PTPN11

Column: supplementary_table.xlsx-Table_S1-Unnamed_1
Genes (82): ACAN, ANKRD11, ARNT2, BTK, CCDC8, CHD7, CLCN5, COL2A1, COL9A1, COL9A2, COMP, CREBBP, CUL7, DMP1, DVL1, DVL3, ENPP1, EP300, FBN1, FGD1, FGF23, FGF8, FGFR1, FGFR3, GH1, GHR, GHRH, GHRHR, GHSR, GLI2, GLI3, GNAS, GPR161, HESX1, HMGA2, IGF1, IGF1R, IGF2, IGFALS, IGSF1, IHH, KDM6A, KMT2D, LHX3, LHX4, NPR2, NXN, OBSL1, OTX2, PAPPA2, PDE4D, PHEX, PIK3R1, PITX2, PLAG1, POC1A, POMC, POU1F1, PRKAR1A, PROK2, PROKR2, PROP1, PTPN11, RAF1, RIT1, RNPC3, ROR2, SEMA3E, SHH, SHOX, SLC34A3, SOS1, SOX2, SOX3, SOX9, SRCAP, STAT5B, TBCE, TRIM37, WDR11, WNT5A, XRCC4
